Paper: PMC8950389
Source: Rummagene, which extracts columns of genes from supplementary tables. Genes are given as human symbols even where the study used another organism, and not in the table's order.

Column: ijms-23-02988.nxml--Upstream_Regulator
Caption: in granulosa cells. Among the upstream regulators highlighted by IPA in the FSK treatment (**Table 2**)  Significant upstream regulators were identified following IPA upstream analysis of differential gene expression in KGN granulosa cells treated with FSK (p < 0.05)ZBTB17VegfPTGER2TP53HGFCDKN1AFOXM1NR1H3AREG
Genes (8): PTGER2, ZBTB17, CDKN1A, FOXM1, TP53, HGF, NR1H3, AREG
